Paper: PMC5477513 (part 3 of 3)
Source: Rummagene, which extracts columns of genes from supplementary tables. Genes are given as human symbols even where the study used another organism, and not in the table's order.

Column: ncomms15290-s6.xlsx-Supplementary_Data_5-Supplementary_Data_5_Associations_between_mutation_status_of_20_ESCC_driver_genes_and_clinical_characteristics
Caption: Supplementary Data 5Associations between mutation status of 20 ESCC driver genes and clinical characteristics
Genes (19): AJUBA, CDKN2A, CREBBP, CUL3, EP300, FAT1, FBXW7, KDM6A, NFE2L2, NOTCH1, NOTCH3, PIK3CA, PTCH1, PTEN, RB1, RBPJ, TGFBR2, TP53, ZNF750

Column: ncomms15290-s5.xlsx-Supplementary_Data_4-Supplementary_Data_4_Significantly_mutated_genes_in_ESCC_and_other_cancers
Caption: Supplementary Data 4Significantly mutated genes in ESCC and other cancers
Genes (66): AJUBA, AMER1, ARHGAP35, ARID1A, ARID2, ASXL1, B2M, CASP8, CDKN2A, CNBD1, COL5A1, CREBBP, CTCF, CUL3, EGFR, ELF4, EP300, EPHA2, ERBB2, ERBB4, FAT1, FBXW7, FGFR3, FLG, FUBP1, HLA-A, HLA-B, HRAS, IL7R, IPO7, IRF6, KDM6A, KEAP1, KMT2C, KRAS, LCP1, MAP4K3, MAPK1, NCOR1, NF1, NFE2L2, NOTCH1, NOTCH3, NSD1, OTUD7A, PBRM1, PIK3CA, PIK3R1, PTCH1, PTEN, RAC1, RASA1, RB1, RBM5, RBPJ, RHOA, SACS, SERPINB13, SETDB1, SMAD4, SMARCA4, SMARCB1, STK11, TGFBR2, TP53, ZNF750

Column: ncomms15290-s7.xlsx-Supplementary_Data_6-Unnamed_1
Caption: Supplementary Data 6Genes in the focal amplification regions
Genes (9): ANO1, CCND1, CTTN, FADD, FGF19, FGF3, FGF4, LTO1, PPFIA1

Column: ncomms15290-s7.xlsx-Supplementary_Data_6-Unnamed_2
Caption: Supplementary Data 6Genes in the focal amplification regions
Genes (17): ACTL6A, CCDC39, DNAJC19, FXR1, GNB4, KCNMB2, KCNMB3, MFN1, MRPL47, NDUFB5, PEX5L, PIK3CA, SOX2, TTC14, USP13, ZMAT3, ZNF639

Column: ncomms15290-s7.xlsx-Supplementary_Data_6-Unnamed_3
Caption: Supplementary Data 6Genes in the focal amplification regions
Genes (24): AHRR, BRD9, CCDC127, CEP72, CLPTM1L, EXOC3, IRX4, LPCAT1, LRRC14B, MRPL36, NDUFS6, NKD2, PDCD6, PLEKHG4B, SDHA, SLC12A7, SLC6A18, SLC6A19, SLC6A3, SLC9A3, TERT, TPPP, TRIP13, ZDHHC11

Column: ncomms15290-s7.xlsx-Supplementary_Data_6-Unnamed_5
Caption: Supplementary Data 6Genes in the focal amplification regions
Genes (102): ACHE, ACTL6B, AGFG2, ALKBH4, AP1S1, AP4M1, ARPC1A, ARPC1B, ATP5MF, ATP5MF-PTCD1, AZGP1, BAIAP2L1, BRI3, BUD31, CLDN15, CNPY4, COL26A1, COPS6, CPSF4, CUX1, CYP3A4, CYP3A43, CYP3A5, CYP3A7, CYP3A7-CYP3A51P, EPHB4, EPO, FBXO24, FIS1, GAL3ST4, GIGYF1, GJC3, GNB2, GPC2, IFT22, KPNA7, LAMTOR4, LRCH4, LRWD1, MBLAC1, MCM7, MEPCE, MOGAT3, MOSPD3, MUC12, MUC17, MYL10, NAT16, NPTX2, NYAP1, OR2AE1, ORAI2, PCOLCE, PDAP1, PILRA, PILRB, PLOD3, POLR2J, POLR2J2, POLR2J3, POP7, PPP1R35, PRKRIP1, PTCD1, PVRIG, RASA4, SAP25, SERPINE1, SH2B2, SLC12A9, SMURF1, SPACDR, SPDYE2, SPDYE2B, SPDYE3, SPDYE6, SRRT, STAG3, TAF6, TFR2, TMEM130, TRAPPC14, TRIM4, TRIM56, TRIP6, TRRAP, TSC22D4, UFSP1, UPK3BL1, VGF, ZAN, ZBED8L, ZCWPW1, ZKSCAN1, ZKSCAN5, ZNF3, ZNF394, ZNF655, ZNF789, ZNHIT1, ZSCAN21, ZSCAN25

Column: ncomms15290-s7.xlsx-Supplementary_Data_6-Unnamed_8
Caption: Supplementary Data 6Genes in the focal amplification regions
Genes (20): BAZ1A, BRMS1L, CFL2, EAPP, FAM177A1, INSM2, MBIP, MIPOL1, NFKBIA, NKX2-1, NKX2-8, PAX9, PPP2R3C, PRORP, PSMA6, RALGAPA1, SLC25A21, SNX6, SPTSSA, SRP54

Column: ncomms15290-s7.xlsx-Supplementary_Data_6-Unnamed_9
Caption: Supplementary Data 6Genes in the focal amplification regions
Genes (41): ADIPOR2, AKAP3, B4GALNT3, CACNA1C, CACNA2D4, CCDC77, CCND2, CRACR2A, DCP1B, DYRK4, ERC1, FBXL14, FERRY3, FGF23, FGF6, FKBP4, FOXM1, GALNT8, IQSEC3, ITFG2, KCNA1, KCNA5, KCNA6, KDM5A, LRTM2, NDUFA9, NINJ2, NRIP2, PARP11, PRMT8, RAD51AP1, RAD52, RHNO1, SLC6A12, SLC6A13, TEAD4, TIGAR, TSPAN9, TULP3, WNK1, WNT5B

Column: ncomms15290-s7.xlsx-Supplementary_Data_6-Unnamed_10
Caption: Supplementary Data 6Genes in the focal amplification regions
Genes (10): DLGAP1, EMILIN2, LPIN2, METTL4, MYL12A, MYL12B, MYOM1, NDC80, SMCHD1, TGIF1

Column: ncomms15290-s7.xlsx-Supplementary_Data_6-Unnamed_12
Caption: Supplementary Data 6Genes in the focal amplification regions
Genes (38): ABHD16B, ARFGAP1, ARFRP1, BIRC7, C20orf204, CHRNA4, COL20A1, DNAJC5, EEF1A2, FNDC11, GMEB2, HELZ2, KCNQ2, LIME1, LKAAEAR1, MYT1, NKAIN4, NPBWR2, OPRL1, PCMTD2, PPDPF, PRPF6, PTK6, RGS19, RTEL1, SAMD10, SLC2A4RG, SOX18, SRMS, STMN3, TCEA2, TNFRSF6B, TPD52L2, UCKL1, YTHDF1, ZBTB46, ZGPAT, ZNF512B

Column: ncomms15290-s7.xlsx-Supplementary_Data_6-Unnamed_13
Caption: Supplementary Data 6Genes in the focal amplification regions
Genes (10): ANK1, AP3M2, DKK4, IKBKB, KAT6A, NKX6-3, PLAT, POLB, SLC20A2, VDAC3

Column: ncomms15290-s7.xlsx-Supplementary_Data_6-Unnamed_14
Caption: Supplementary Data 6Genes in the focal amplification regions
Genes (104): ADORA2A, AIFM3, ARVCF, BCR, C22orf15, C22orf39, CABIN1, CCDC116, CDC45, CHCHD10, CLDN5, CLTCL1, COMT, CRKL, CRYBB2, CRYBB3, DCAF5, DDT, DDTL, DERL3, DGCR2, DGCR6, DGCR6L, DGCR8, DRICH1, ESS2, GGT1, GGT5, GGTLC2, GNAZ, GNB1L, GP1BB, GRK3, GSC2, GSTT1, GSTT2, GSTT2B, GSTT4, GUCD1, HIC2, HIRA, IGLL1, IGLL5, KIAA1671, KLHL22, LHFPL7, LOC391322, LRRC75B, LZTR1, MAPK1, MED15, MIF, MMP11, MRPL40, MYO18B, P2RX6, PI4KA, PIWIL3, PPIL2, PPM1F, PRAME, PRODH, RAB36, RANBP1, RGL4, RIMBP3, RIMBP3B, RIMBP3C, RSPH14, RTL10, RTN4R, SCARF2, SDF2L1, SERPIND1, SGSM1, SLC25A1, SLC2A11, SLC7A4, SMARCB1, SNAP29, SNRPD3, SPECC1L, SUSD2, TANGO2, TBX1, THAP7, TMEM191B, TMEM191C, TOP3B, TRMT2A, TSSK2, TXNRD2, UBE2L3, UFD1, UPB1, VPREB1, VPREB3, YDJC, YPEL1, ZDHHC8, ZNF280A, ZNF280B, ZNF70, ZNF74

Column: ncomms15290-s7.xlsx-Supplementary_Data_6-Unnamed_15
Caption: Supplementary Data 6Genes in the focal amplification regions
Genes (33): ADAP1, AMZ1, BRAT1, CARD11, CHLSN, CHST12, COX19, CYP2W1, DNAAF5, EIF3B, ELFN1, FAM20C, GET4, GNA12, GPER1, GPR146, INTS1, IQCE, LFNG, MAD1L1, MAFK, MICALL2, MRM2, NUDT1, PDGFA, PRKAR1B, PSMG3, SNX8, SUN1, TMEM184A, TTYH3, UNCX, ZFAND2A

Column: ncomms15290-s7.xlsx-Supplementary_Data_6-Unnamed_16
Caption: Supplementary Data 6Genes in the focal amplification regions
Genes (30): BEST3, CCT2, CNOT2, CPM, CPSF6, DYRK2, FAABTP, FRS2, IFNG, IL22, IL26, KCNMB4, LGR5, LRRC10, LYZ, MDM2, NUP107, PTPRB, PTPRR, RAB21, RAB3IP, RAP1B, SAXO6, SLC35E3, TBC1D15, THAP2, TPH2, TSPAN8, YEATS4, ZFC3H1

Column: ncomms15290-s7.xlsx-Supplementary_Data_6-Unnamed_17
Caption: Supplementary Data 6Genes in the focal amplification regions
Genes (354): ABCB10, ACBD3, ACTA1, ACTN2, ADIPOR1, ADORA1, ADSS2, AGT, AHCTF1, AIDA, AKT3, ANGEL2, ARF1, ARID4B, ARL8A, ARV1, ATF3, ATP2B4, AVPR1B, B3GALNT2, BATF3, BPNT1, BROX, BTG2, C1orf115, C1orf116, C1orf198, C1orf35, C1orf74, C4BPA, C4BPB, CACNA1S, CAMK1G, CAMSAP2, CAPN2, CAPN8, CAPN9, CATSPERE, CCDC185, CCSAP, CD34, CD46, CD55, CDC42BPA, CDK18, CENPF, CEP170, CHI3L1, CHIT1, CHML, CHRM3, CNIH3, CNIH4, CNST, CNTN2, COA6, COG2, COQ8A, COX20, CR1, CR1L, CR2, CSRP1, CTSE, CYB5R1, DDX59, DEGS1, DESI2, DISC1, DISP1, DNAH14, DRC8, DSTYK, DTL, DUSP10, DYRK3, EDARADD, EGLN1, EIF2D, ELF3, ELK4, ENAH, EPHX1, EPRS1, ERO1B, ESRRG, ETNK2, EXO1, EXOC8, FAM177B, FAM89A, FBXO28, FCAMR, FCMR, FH, FLVCR1, FMN2, FMOD, FSAF1, G0S2, GALNT2, GARIN4, GCSAML, GGPS1, GJC2, GNG4, GNPAT, GOLT1A, GPATCH2, GPR137B, GPR25, GPR37L1, GREM2, GUK1, H2AC25, H2BC26, H3-3A, H3-4, HEATR1, HHAT, HHIPL2, HLX, HNRNPU, HSD11B1, IARS2, IBA57, IGFN1, IKBKE, IL10, IL19, IL20, IL24, INAVA, INTS7, IPO9, IRF2BP2, IRF6, ITPKB, JMJD4, KCNH1, KCNK1, KCNK2, KCTD3, KDM5B, KIF14, KIF21B, KIF26B, KISS1, KLHDC8A, KLHL12, KMO, LAD1, LAMB3, LAX1, LBR, LEFTY1, LEFTY2, LEMD1, LGALS8, LGR6, LIN9, LMOD1, LPGAT1, LRRN2, LYPLAL1, LYST, MAP10, MAP1LC3C, MAPKAPK2, MARK1, MDM4, MIA3, MIXL1, MRPL55, MTR, MYBPH, MYOG, NAV1, NEK2, NENF, NFASC, NID1, NLRP3, NR5A2, NSL1, NTPCR, NUAK2, NUCKS1, NUP133, NVL, OBSCN, OPN3, OPTC, OR11L1, OR13G1, OR14A16, OR14C36, OR14I1, OR1C1, OR2AK2, OR2B11, OR2C3, OR2G2, OR2G3, OR2G6, OR2L13, OR2L2, OR2L3, OR2L8, OR2M2, OR2M3, OR2M4, OR2M5, OR2M7, OR2T1, OR2T10, OR2T11, OR2T12, OR2T2, OR2T27, OR2T29, OR2T3, OR2T33, OR2T34, OR2T35, OR2T4, OR2T5, OR2T6, OR2T8, OR2W3, OR6F1, PACC1, PARP1, PCNX2, PFKFB2, PGBD2, PGBD5, PHLDA3, PIGR, PIK3C2B, PKP1, PLD5, PLEKHA6, PLXNA2, PM20D1, PPFIA4, PPP1R12B, PPP1R15B, PPP2R5A, PRELP, PROX1, PRSS38, PSEN2, PTPN14, PTPN7, PYCR2, RAB29, RAB3GAP2, RAB4A, RABIF, RASSF5, RBBP5, RBM34, RCOR3, RD3, REN, RGS7, RHEX, RHOU, RNF187, RNPEP, RPS6KC1, RRP15, RUMY1, RYR2, SCCPDH, SDCCAG8, SDE2, SERTAD4, SH3BP5L, SHISA4, SIPA1L2, SLC26A9, SLC30A1, SLC30A10, SLC35F3, SLC41A1, SLC45A3, SLC60A1, SMYD2, SMYD3, SNAP47, SNRPE, SOX13, SPATA17, SPATA45, SPMIP3, SPRTN, SRGAP2, SRP9, STUM, SUSD4, SYT14, SYT2, TAF1A, TAF5L, TARBP1, TATDN3, TBCE, TFB2M, TGFB2, TIMM17A, TLR5, TMCC2, TMEM183A, TMEM63A, TMEM81, TMEM9, TNNI1, TNNT2, TOMM20, TP53BP2, TRAF3IP3, TRAF5, TRIM11, TRIM17, TRIM58, TRIM67, TSNAX, TTC13, UBE2T, URB2, USH2A, UTP25, VASH2, VN1R5, WDR26, WDR64, WNT3A, WNT9A, YOD1, ZBED6, ZBTB18, ZC3H11A, ZNF124, ZNF281, ZNF496, ZNF669, ZNF670, ZNF672, ZNF678, ZNF692, ZNF695, ZP4

Column: ncomms15290-s7.xlsx-Supplementary_Data_6-Unnamed_19
Caption: Supplementary Data 6Genes in the focal amplification regions
Genes (278): ABCA2, ABL1, ABO, ADAMTS13, ADAMTSL2, ADGRD2, AGPAT2, AIF1L, AJM1, AK1, AK8, ANAPC2, ANGPTL2, ARPC5L, ARRDC1, ASB6, ASS1, BARHL1, BBLN, BRD3, BRD3OS, C5, C8G, C9orf50, C9orf78, CACFD1, CACNA1B, CAMSAP1, CARD9, CCDC183, CDK5RAP2, CDK9, CEL, CERCAM, CFAP157, CFAP77, CIMIP2A, CIZ1, CLIC3, CNTRL, COL5A1, COQ4, CRAT, CRB2, CYSRT1, DAB2IP, DBH, DDX31, DENND1A, DIPK1B, DNLZ, DNM1, DOLK, DOLPP1, DPH7, DPM2, DPP7, DYNC2I2, EDF1, EEIG1, EGFL7, EHMT1, ENDOG, ENG, ENTPD2, ENTPD8, ENTR1, EXD3, EXOSC2, FAM163B, FAM78A, FBXW2, FBXW5, FCN1, FCN2, FIBCD1, FNBP1, FPGS, FUBP3, FUT7, GAPVD1, GARNL3, GBGT1, GFI1B, GGTA1, GLE1, GLT6D1, GOLGA1, GOLGA2, GPR107, GPR21, GPSM1, GRIN1, GSN, GTF3C4, GTF3C5, HSPA5, IER5L, INPP5E, KCNT1, KYAT1, LAMC3, LCN1, LCN10, LCN12, LCN15, LCN2, LCN6, LCN8, LCN9, LCNL1, LHX2, LHX3, LHX6, LMX1B, LRRC26, LRRC8A, LRSAM1, MAMDC4, MAN1B1, MAPKAP1, MED22, MED27, MEGF9, MIGA2, MORN5, MRPL41, MRPS2, MRRF, MVB12B, MYMK, NACC2, NAIF1, NCS1, NDOR1, NDUFA8, NEK6, NELFB, NIBAN2, NOTCH1, NOXA1, NPDC1, NR5A1, NR6A1, NRARP, NSMF, NTMT1, NTNG2, NUP188, NUP214, OBP2A, OBP2B, ODF2, OLFM1, OLFML2A, OR1B1, OR1J1, OR1J2, OR1J4, OR1K1, OR1L1, OR1L3, OR1L4, OR1L6, OR1L8, OR1N1, OR1N2, OR1Q1, OR5C1, PAEP, PAXX, PBX3, PDCL, PHF19, PHPT1, PHYHD1, PIERCE1, PIP5KL1, PKN3, PLPP7, PMPCA, PNPLA7, POMT1, PPP1R26, PPP6C, PRDM12, PRRC2B, PRRX2, PSMB7, PSMD5, PTGDS, PTGES, PTGES2, PTGS1, PTPA, PTRH1, QRFP, QSOX2, RAB14, RABEPK, RABGAP1, RABL6, RALGDS, RALGPS1, RAPGEF1, RBM18, RC3H2, REXO4, RNF208, RNF224, RPL12, RPL35, RPL7A, RXRA, SAPCD2, SARDH, SCAI, SEC16A, SET, SETX, SH2D3C, SH3GLB2, SLC25A25, SLC27A4, SLC2A6, SLC2A8, SLC34A3, SNAPC4, SOHLH1, SPACA9, SPOUT1, SPTAN1, SSNA1, ST6GALNAC4, ST6GALNAC6, STKLD1, STOM, STPG3, STRBP, STXBP1, SURF1, SURF2, SURF4, SURF6, SWI5, TBC1D13, TMEM141, TMEM203, TMEM250, TOR1A, TOR1B, TOR2A, TOR4A, TPRN, TRAF1, TRAF2, TRUB2, TSC1, TTC16, TTF1, TTLL11, TUBB4B, UAP1L1, UBAC1, UCK1, URM1, USP20, VAV2, WDR38, WDR5, ZBTB26, ZBTB34, ZBTB43, ZBTB6, ZDHHC12, ZER1, ZMYND19, ZNF79

Column: ncomms15290-s7.xlsx-Supplementary_Data_6-Unnamed_20
Caption: Supplementary Data 6Genes in the focal amplification regions
Genes (70): AGPS, ATF2, ATP5MC3, CCDC141, CDCA7, CERKL, CHN1, CHRNA1, CIRSR, CWC22, CYBRD1, DCAF17, DLX1, DLX2, DYNC1I2, EVX2, FKBP7, GAD1, GORASP2, GPR155, HAT1, HNRNPA3, HOXD1, HOXD10, HOXD11, HOXD12, HOXD13, HOXD3, HOXD4, HOXD8, HOXD9, IFT70A, ITGA4, ITGA6, ITPRID2, KLHL23, LNPK, MAP3K20, METAP1D, METTL5, METTL8, MTX2, MYO3B, NEUROD1, NFE2L2, OLA1, OSBPL6, PDE11A, PDE1A, PDK1, PHOSPHO2-KLHL23, PJVK, PLEKHA3, PPP1R1C, PRKRA, RAPGEF4, RBM45, SCRN3, SESTD1, SLC25A12, SP3, SP5, SP9, SSB, TLK1, TTN, UBE2E3, UBR3, WIPF1, ZNF385B

Column: ncomms15290-s7.xlsx-Supplementary_Data_6-Unnamed_21
Caption: Supplementary Data 6Genes in the focal amplification regions
Genes (85): ABCF1, ABHD16A, AIF1, APOM, ATAT1, ATF6B, ATP6V1G2, BAG6, C2, C4A, C4B, C6orf136, C6orf15, C6orf47, CCHCR1, CDSN, CFB, CLIC1, CSNK2B, CYP21A2, DDAH2, DDR1, DDX39B, DHX16, DXO, EHMT2, FKBPL, FLOT1, GNL1, GPANK1, GTF2H4, HLA-B, HLA-C, HLA-E, HSPA1A, HSPA1B, HSPA1L, IER3, LSM2, LST1, LTA, LTB, LY6G5B, LY6G5C, LY6G6C, LY6G6D, LY6G6F, MCCD1, MDC1, MICA, MICB, MPIG6B, MRPS18B, MSH5, MUC21, MUC22, MUCL3, NCR3, NELFE, NEU1, NFKBIL1, NRM, POU5F1, PPP1R10, PPP1R18, PRR3, PRRC2A, PSORS1C1, PSORS1C2, RPP21, SAPCD1, SFTA2, SKIC2, SLC44A4, TCF19, TNF, TNXB, TRIM39, TRIM39-RPP21, TUBB, VARS1, VARS2, VWA7, WHR1, ZBTB12

Column: ncomms15290-s7.xlsx-Supplementary_Data_6-Unnamed_23
Caption: Supplementary Data 6Genes in the focal amplification regions
Genes (144): ACP7, ACTN4, ALKBH6, APLP1, ARHGAP33, ATP4A, C19orf33, CAPN12, CAPNS1, CATSPERG, CD22, CEBPA, CEBPG, CHST8, CLIP3, COX6B1, COX7A1, DMKN, DPF1, ECH1, EIF3K, ETV2, FAM187B, FBXO17, FBXO27, FFAR1, FFAR2, FFAR3, FXYD1, FXYD3, FXYD5, FXYD7, GAPDHS, GARRE1, GGN, GPATCH1, GPI, GRAMD1A, HAMP, HAUS5, HCST, HNRNPL, HPN, HSPB6, IFNL1, IFNL2, IFNL3, IGFLR1, KCNK6, KCTD15, KIRREL2, KRTDAP, LGALS4, LGALS7, LGALS7B, LGI4, LIN37, LRFN1, LRFN3, LRP3, LSM14A, LSR, MAG, MAP4K1, MRPS12, NCCRP1, NFKBIB, NFKBID, NPHS1, PAK4, PDCD2L, PEPD, POLR2I, PPP1R14A, PRODH2, PROSER3, PSENEN, PSMD8, RASGRP4, RBM42, RHPN2, RINL, RYR1, SARS2, SBSN, SCGB2B2, SCN1B, SDHAF1, SIPA1L3, SIRT2, SLC7A10, SPINT2, SPRED3, SYCN, SYNE4, TBCB, THAP8, TMEM147, TSLIG3C, TYROBP, U2AF1L4, UBA2, UPK1A, USF2, WDR62, WDR87, WDR88, WTIP, YIF1B, ZBTB32, ZFP14, ZFP30, ZFP82, ZNF146, ZNF181, ZNF260, ZNF30, ZNF302, ZNF345, ZNF382, ZNF383, ZNF420, ZNF461, ZNF527, ZNF529, ZNF540, ZNF565, ZNF566, ZNF567, ZNF568, ZNF569, ZNF570, ZNF571, ZNF573, ZNF585A, ZNF585B, ZNF599, ZNF607, ZNF790, ZNF792, ZNF793, ZNF829, ZNF850, ZNF875

Column: ncomms15290-s14.xlsx-Supplementary_Data_13-Supplementary_Data_13_Genes_involved_in_pathways
Caption: Supplementary Data 13Genes involved in pathways
Genes (188): ACTB, ACTL6A, ACTL6B, ACVR1, ACVR2A, ACVR2B, AJUBA, AKT1, AKT2, AKT3, AMER1, ANO1, APC, ARID1A, ARID1B, ARID2, ARID5B, ASCL4, ASH1L, ATM, ATR, AURKA, AXIN2, BIRC2, BMPR1A, BRAF, BRD1, BRD7, CASP8, CCND1, CCND2, CCNE1, CDK4, CDK6, CDKN1A, CDKN2A, CDKN2B, CHEK2, CIC, CMTR2, CREBBP, CTBP1, CTNNB1, CUL3, CUL5, DAXX, DCHS1, DKK4, DLL1, DLL3, DLL4, DNMT1, DOT1L, DTX4, E2F1, E2F3, EGFR, EHMT1, EHMT2, EP300, ERBB2, ERBB3, ERBB4, EZH1, EZH2, FADD, FAT1, FAT2, FAT3, FBXW7, FGFR1, FGFR2, FGFR3, FOXO3, FOXP1, FOXP2, FZD10, GSK3B, HRAS, IGF1R, IKBKB, INPP4B, IRS2, JAG1, JAG2, JAK2, JMJD1C, KANSL1, KAT2A, KAT2B, KAT6A, KDM1A, KDM1B, KDM2A, KDM4A, KDM4B, KDM5A, KDM5B, KDM6A, KDM6B, KEAP1, KMT2A, KMT2C, KMT2E, KRAS, LRP5, MAML1, MAML2, MAML3, MAPK1, MAPK13, MAPK15, MDM2, MDM4, MECOM, MET, MOB1A, MOB1B, MORF4L1, MYC, MYCN, NCOR1, NCOR2, NF1, NFE2L2, NFKB1, NOTCH1, NOTCH3, NRAS, NSD1, PBRM1, PDGFRA, PDGFRB, PHF10, PIK3C2A, PIK3C2B, PIK3C2G, PIK3CA, PIK3CB, PIK3CD, PIK3CG, PIK3R1, PIK3R2, PTEN, PTPN11, RAF1, RASA1, RB1, RBPJ, SAV1, SETD2, SLC7A7, SMAD1, SMAD2, SMAD3, SMAD4, SMARCA2, SMARCA4, SMARCB1, SMARCC1, SMARCC2, SMARCD1, SMARCD2, SMARCD3, SMARCE1, SMYD3, SMYD4, SMYD5, SOX17, SOX9, STAT3, STK11, STK3, TCF7L2, TET1, TET2, TGFB1, TGFBR1, TGFBR2, TNFRSF10A, TP53, TP63, TRAF3, TSC1, TSC2, WNT1, YAP1, ZFYVE9
